Paper: PMC11181793
Source: Rummagene, which extracts columns of genes from supplementary tables. Genes are given as human symbols even where the study used another organism, and not in the table's order.

Column: blc-9-blc230028-s001.docx-2-Supplementary_Table_3_Validation_results_one-sided_t-test_comparing_between_NER_and_ER_patient_groups_at_different_time_points_for_selected_genomic_locations
Genes (6): AKT3 FZD5 IRS2 LEPR MET NR1H2
